Source: Rummagene, which extracts columns of genes from supplementary tables. Genes are given as human symbols even where the study used another organism, and not in the table's order.

Genes (9): GGT1, GCA, TGM2, GLYAT, TSHZ1, UGT8, FBN2, ITGA2B, SFXN1
Column: mbio.03260-23-s0001.pdf-0-Anti

Genes (10): GLYAT, GGT1, FBN2, GCA, UGT8, TGM2, GAA, CAT, ITGA2B, SFXN1
Column: mbio.03260-23-s0001.pdf-1-CAA

Paper: PMC10865867
